Paper: PMC8595886
Gene lists read by software from the paper's tables and supplementary files (Rummagene). Names were converted to human gene symbols, whatever the organism studied; row order is not kept.

Column: 41398_2021_1680_MOESM2_ESM.docx-3-Locus
Caption: Supplementary Figure legends and Table tiles
Genes (6): TOMM40, APOC1, APOE, SHARPIN, NECTIN2, CDH20

Column: 41398_2021_1680_MOESM2_ESM.docx-4-Gene
Caption: Supplementary Figure legends and Table tiles
Genes (21): PLXNA4, CD2AP, CLU, NME8, PSEN1, EPHA1, CELF1, INPP5D, GAB2, PTK2B, ABCA7, CD33, SORL1, PICALM, ZCWPW1, FERMT2, CR1, BIN1, DSG2, TREM2, MS4A6A
